Paper: PMC12445168
Gene lists read by software from the paper's tables and supplementary files (Rummagene). Names were converted to human gene symbols, whatever the organism studied; row order is not kept.

Column: Table1.docx-0-Gene_name
Genes (89): AMELX AMELY ANKDD1A ATXN8 BLCAP C14orf132 C6orf52 CBFA2T3 CCL4L1 CD52 CMTM1 CMTM8 CTAGE1 CYB561 DBNDD2 DEFB123 DEXI DPM2 FAIM2 GALP GPATCH8 GRINA HIGD2B KRTAP1-4 KRTAP10-1 KRTAP10-2 KRTAP12-1 KRTAP12-2 KRTAP12-3 KRTAP12-4 KRTAP17-1 KRTAP19-1 KRTAP19-3 KRTAP19-8 KRTAP21-1 KRTAP22-2 KRTAP23-1 KRTAP4-12 KRTAP4-16 KRTAP4-5 KRTAP4-6 KRTAP4-7 KRTAP4-8 KRTAP4-9 LRRC26 MAL MALL MMS19 MOSMO MS4A8 NKG7 NRM OBP2B OPRM1 OST4 PDCD6 PHGR1 PIGF PIGY PKD2L2 PLAC8 PRB1 PRB2 PRB4 PRH1 PRM1 RIPPLY1 RNASEK RPL41 SCPPPQ1 SEM1 SERP1 SHISA5 SLC31A2 SLC35E1 SLC37A2 SMIM30 SPINK13 SS18L1 STATH STMP1 STRIT1 TMEM182 TMEM207 TMEM216 TMUB2 TNP1 USHBP1 YIPF7
